Paper: PMC7846738
Gene lists read by software from the paper's tables and supplementary files (Rummagene). Names were converted to human gene symbols, whatever the organism studied; row order is not kept.

Column: 41467_2021_20907_MOESM3_ESM.xlsx-Supplementary_Data_4-Supplementary_Data_4_DNA_motifs_significantly_matched_to_known_transcription_factor_TF_binding_sites
Caption: We performed reduced representation bisulfite sequencing (RRBS) of 62 resected IPNs (**1**)  Supplementary Data 1-7
Genes (23): ARNT BMAL1 CLOCK ELK4 EPAS1 ERG ETV2 HIF1A KLF4 MAX MITF MXI1 MYC MYCN SNAI1 SP1 TCF4 TF TFE3 TFEB USF1 USF2 WT1

Column: 41467_2021_20907_MOESM3_ESM.xlsx-Supplementary_Data_7-Supplementary_Data_7_Putative_tumor_suppressor_genes_showing_evidence_of_convergent_genomic_and_epigenomic_evolution
Caption: We performed reduced representation bisulfite sequencing (RRBS) of 62 resected IPNs (**1**)  Supplementary Data 1-7
Genes (9): CCDC136 FLT3 HTRA3 LRIG1 NDN NFATC1 SELENBP1 SFRP2 TSC2
